Paper: PMC12414246
Gene lists read by software from the paper's tables and supplementary files (Rummagene). Names were converted to human gene symbols, whatever the organism studied; row order is not kept.

Column: jitc-13-9-s007.xlsx-Sheet1-Table_S5_Differentially_expressed_marker_genes_in_in_contol-enriched_eaters_versus_anti-CD47-_and_RT-enriched_eaters
Genes (398): ABCA1, MT-ND5, TUBB4B, CHD2, SRM, SLC43A3, APLP2, EMP1, COX5A, UTRN, UGCG, CTSZ, LST1, PLIN2, HM13, RHOF, GCHFR, TIMM17A, RSRP1, BNIP3L, KDELR2, MT-CO2, GIMAP4, TTC39B, GSN, PDCD5, PDCD4, CTSB, C5AR1, C3, CTSC, MT1X, ATP13A3, RAB7B, DAD1, ZFP36L1, QKI, FABP5, TUBB6, MPC2, MMP19, DOT1L, RAB11FIP1, CYBB, DST, SMAP2, LGALS3, OGA, SLC39A10, TUBB2A, CA2, PCMTD1, BCL2A1, CCT5, SLC29A1, RGCC, BACH1, STMN1, ABHD5, PIM3, LTA4H, SEC11C, CYCS, NCOA4, HLA-DQB1, NCAPH, FLNA, AHNAK, SPRY2, ALCAM, ANPEP, FABP4, BASP1, MDM2, PTAFR, IL1RN, IFNGR1, ATM, ACAP2, SH2B3, S100A6, CHCHD2, MT-ND6, MYDGF, PARP14, ABL2, KLHL24, TMSB4X, TDRD3, LIMS1, ALOX5AP, TPM4, IFI16, SETX, CPEB4, CSF3R, LRP1, TUBA1A, ZEB2, RPS27L, RAP2B, CFLAR, RHOC, NUMB, LILRB4, DUSP6, GRB2, HLA-DMB, CYB561A3, PHF3, TLR4, RCSD1, SEC61B, TDP2, TRIM38, PPT1, SCARB2, GSTO1, CLEC7A, PSMD8, SH3BGRL, MGAT4A, MAF, BBX, PEA15, FGR, DDX17, TTYH3, DUSP2, EIF4B, KCNN4, VPS13C, MGLL, CCND1, SSR3, HSP90AA1, FCHO2, CD63, IDH1, CRABP2, GNB4, STIP1, HSD3B7, GNS, RNF13, CLU, LGALS1, MARCKS, MRPL41, TGM2, CDA, SLC1A4, BPTF, NOTCH2, SYK, PRDX3, GLUL, MEGF9, EEF1A1, METTL9, MNDA, LPL, TPT1, PDE4DIP, MAFF, HECTD1, STX7, HNRNPC, SPRED1, TNFRSF12A, MATK, PTGDS, COX7A2, PTPN6, HPCAL1, MT-ND4L, VDAC2, NIBAN2, PFN1, EIF4E, CLIP4, CXCR4, PLEK, ZNF385A, TUBA1C, HSP90AB1, TNFSF14, ITGB1BP1, RAC2, PNRC1, SAMHD1, HAVCR2, SDC2, ATP1B1, MRAS, ANXA11, ATP6V0B, NRIP3, PTPRC, PBRM1, KLHDC8B, BMP2K, NDUFAB1, CLIC1, FYB1, BOLA3, HK3, SDF2L1, UBASH3B, ZMAT3, TGFBR1, HLA-DRA, ACSL4, PDXK, PRKAR1A, NME1, ATP5MK, LYZ, DDHD1, AQP9, CD9, RNASE1, SPHK1, ATP6V1D, NCS1, ACTG1, MSR1, TNS1, PIAS1, TNFAIP2, JAML, CHIT1, MT-CO1, KCNMA1, ISG15, CD14, SF3B1, NBPF14, SLC27A3, EGR2, ACTB, CALM1, MARCO, TM4SF19, LMNA, CD36, NUPR1, RNASE6, POMP, HP1BP3, DNASE2, CAT, ATP6V1B2, MANF, CHCHD10, CFL1, PSMB6, ADA2, ATP1A1, N4BP2L2, MBP, SWAP70, ASPHD1, TENT5A, LGALS2, S100A10, MYL12A, PLXDC2, RTN3, CD52, HMGN2, OSBPL8, PHLDA1, NCEH1, CLEC5A, CREBRF, MXD4, ZNF706, SAT1, ATP6V1G1, C1QA, NCLN, CLEC12A, PTPRE, ALDH1A1, PLEKHO1, CTSL, DRAP1, ATF3, MYCBP2, FCER1G, PALM2AKAP2, NDUFA6, TRIM22, BLVRB, HLA-DPB1, NAIP, GNG5, NIPBL, UPP1, CCL3, MGST3, SPOCD1, EFHD2, LIPA, TXNIP, PDCD6IP, CD276, CYP1B1, PLAUR, MYADM, CTSS, EMP3, SH3BGRL3, FNBP1, HSD17B4, UBR5, CHST11, MYO1F, RBM8A, GPAT3, FAM20C, ACIN1, TKT, SLC11A1, HIVEP3, DNAAF9, DDX21, CSF1, MYL6, TFEC, UBTD1, NPL, NCKAP1L, SPP1, TXN, LIMA1, ITM2B, IFNAR1, CAMK1, GLIPR2, IRF2BP2, SRGN, MFSD12, TYMP, TUBA1B, PLA2G7, HMOX1, MGST1, ATP5MC3, HMGB2, PNP, SLAMF9, DMXL2, GPNMB, MAP2K3, TRPV2, CD83, IQGAP1, HMGA1, MIS18BP1, RAB5IF, PAQR5, PARP4, PNISR, HSPA5, GPC4, STAT1, MFSD1, SPARC, TIMP1, PLXNC1, TBXAS1, TIMP3, MT-ND1, TOMM40, MXI1, FLT1, RNF213, NDUFB6, PSMA7, ITPR2, PPP1R14B, CEBPA, MT2A, IFI30, GOLGA7B, USP33, RAN, FKBP1A, MS4A6A, TUBB, TREM2, SAMSN1, CAMK1D, ELOC, NDUFB2, EIF4A1

Column: jitc-13-9-s008.xlsx-Sheet1-Table_S6_Differentially_expressed_marker_genes_in_anti-CD47-enriched_eaters_versus_control-_and_RT-enriched_eaters
Genes (292): ACOT13, POLR2J3, ANPEP, ECH1, NABP1, SLC25A5, MRPL40, S100A9, UBB, CLTC, IFNGR2, CCDC88A, IGSF6, CCR1, IQGAP1, AHNAK, PTPRE, SYNGR1, LHFPL2, SERF2, ATP1A1, PEBP1, NDUFB8, PBDC1, NCEH1, LPL, MYOF, DNPH1, C3, MDH1, RPS6KA3, C6orf62, TUBB2A, TAOK1, ELOB, SAT1, RAB32, BTG1, TIMP1, ARPC1B, MBNL1, ERO1A, ACOT2, TXNIP, FPR3, DEXI, DECR1, EMP1, SLC5A3, ADA2, GSTO1, JUND, NCAPH, DDX17, CSF1R, MT-ND4L, CTSB, FLNA, MACF1, BBLN, ACP5, GLA, LY86, CHCHD10, APOE, GCLC, FABP4, NOP10, MICOS13, TRAPPC2L, REEP5, FCER1G, YWHAZ, TNFSF14, TNFRSF1B, LAMTOR2, TSC22D1, ZFP36L1, PABPC1, ZFP36L2, SSBP3, FUOM, FCGR1A, CBLB, AKR1A1, IL1RN, COX5A, HSP90AA1, SERTAD2, ZEB2, SLC38A2, MATK, MMP19, FABP5, COX5B, LDHB, TGFBI, LY6E, CD52, PIK3AP1, HLA-DRA, DCXR, FIS1, RARRES1, CD109, CAPG, ALOX5AP, CHD9, ITGAM, TUBA1B, ACSL4, CYC1, CORO1A, EGR2, VEGFB, CMTM6, HCST, SOD1, GCHFR, SPOCD1, PSAP, NIBAN2, SELENOW, SAMHD1, LASP1, SLC1A4, TUBB4B, LCP1, COX7C, DUSP6, TREM2, FDX1, NDUFB9, KCNN4, HK2, COX14, PEA15, MARCO, PTGDS, CHI3L1, ATP13A3, TM4SF19, NDUFA13, ASPH, MAP2K3, PRDX1, CD44, ABCA1, MYO1E, ATP5PO, SLC11A1, BEX3, CSGALNACT2, CYBA, SGK1, EDF1, LYZ, APOC1, PTPRC, MAP3K2, SRGN, ATOX1, VAMP8, SLC43A3, AQP9, NDUFA1, TTC39B, ATP6V1F, BZW1, NDUFS7, FABP3, ATP5MC3, NAGK, HNRNPH1, CYP27A1, MT-ND5, NDUFB2, TUBA1A, HINT1, PAQR5, ATF3, JAKMIP2, APOC2, MYDGF, EVI2B, PRKCB, DOCK10, MT1E, COX7B, COXFA4, CSF1, S100A8, NUPR1, TALDO1, ELOC, DBI, PIM3, LIMS1, MSR1, MTX1, VMP1, MGAT1, NME2, PSMB6, RGCC, PHACTR2, ALCAM, NDUFS6, SLC2A3, GSTP1, SLC15A3, CALM3, DMXL2, PSMA7, PLXNB2, ZFYVE16, PAPSS1, MT-ND6, MANF, RAPGEF1, NUMB, ATP5MG, SH3BP5, ITGAX, MFSD12, C1QB, WSB1, HPGD, ANXA2, PLEK, HAMP, EIF4G2, CLEC5A, SPRED1, LGALS3, IGF2R, RNH1, BLVRB, SPP1, EIF4E, CPEB4, GPD1, RAB42, UQCR11, HMGA1, C5AR1, ANXA1, TNS3, PPIB, SCARB2, STOM, KCTD12, CD83, HSPB1, NDUFB10, AP2S1, MT2A, CD63, CD81, NCF2, PLEKHO1, ATP6V0D1, PLEC, CHIT1, RANBP2, PRKAG2, PSMB8, TIMP3, PYCARD, CYB5A, PTPN12, HMOX1, TUBA1C, TTYH3, CLEC12A, RNASE1, DENND4C, MGST3, ADAM9, MRC1, ADAM10, ABL2, NRIP3, NRP1, TSPO, EIF3K, ATP5IF1, SDSL, UQCR10, PLAUR, LRRFIP1, ABHD2

Column: jitc-13-9-s009.xlsx-Sheet1-Table_S7_Differentially_expressed_marker_genes_in_RT-enriched_eaters_versus_control-_and_anti-CD47-enriched_eaters
Genes (768): HAVCR2, SLC27A3, RAC2, HMOX1, AKIRIN2, MFSD12, HADHA, BBLN, NAA38, RPL23, SLC28A3, SPP1, KYNU, BLOC1S2, HYOU1, LDHB, PSMB8, TDRD3, PHLDA1, NCS1, PPP1R15A, SLC1A4, MSRB2, HLA-B, IER3, VAMP8, RETREG1, SLC2A3, APLP2, CLIP4, SUN2, CAMK1, TCIRG1, HMG20B, SEC61G, BBX, PTPN12, SMAP2, GSTP1, RAB7B, MATK, NUMB, DDX21, SELPLG, SQOR, TRIM22, TMBIM4, PALM2AKAP2, ARL6IP1, ROCK1, HRAS, SERTAD2, HADHB, JAKMIP2, H3-3A, MSANTD3, STX7, FAIM2, CLU, RNF19A, CEBPA, MGST2, TNFSF12, RHOF, GPCPD1, RPL19, NBPF14, PAPSS1, RPS4X, MMP19, RCSD1, WIPI1, HAMP, COX5B, CD36, SERPINB1, TSC22D1, TNFAIP2, ELOC, CD81, TKT, SPAG9, CAMP, KIF1B, GOLGA7B, SLC20A1, GSTM4, PIK3AP1, ERGIC1, SLC11A1, HECTD1, TGFBI, SEL1L, MRAS, DUSP2, HCK, OSBPL1A, PRAM1, NR4A3, CD83, PPIC, TMEM59, ASAH1, CCL18, GJB2, RNASET2, CALM3, PRDX2, CTSH, MYL12A, AKR1B1, WDR1, SPARC, PRKAG2, KLF9, HPGD, MARCO, TFEB, FAM120A, IGSF6, LDHA, GRINA, GSN, IFNGR1, RAB42, TGFB1, SERPINB6, CYCS, ZFP36L1, CSTA, PLIN2, AP2S1, UBE2J1, ETFB, ATP5IF1, STX4, BST2, SSBP3, CAMK1D, ST6GALNAC4, SLC15A3, DNASE2, PLAU, CHIT1, MARCKS, RPS4Y1, ITGB1, MT-CO3, TRAPPC6A, PPARG, DOCK10, RASGEF1B, TNFAIP3, ARPIN, NCF4, SCARB1, YWHAZ, HPCAL1, NEK6, OTULINL, MSR1, SLC39A8, TUBA1C, TSPAN4, ATP2C1, GNA13, DESI1, ST14, CLEC7A, RAB9A, TPT1, PPARGC1B, SPINT2, EIF4A1, PHACTR2, RPL30, CHST13, TIMP3, TSPO, RPL11, KLHDC8B, ASPH, AP1S2, NCEH1, CD164, CASP1, BRI3, IFI16, CXCL5, RSRP1, CD109, IDH2, SDSL, FCHO2, GSTK1, CHI3L1, MGLL, MAPK13, SLC17A5, DIAPH1, LMNA, RBMS1, BNIP3L, PBRM1, NME1, OSBPL8, CD44, SLAMF9, MSC, MS4A4A, COL22A1, STIP1, COX6C, NDUFB1, CMTM3, RPS8, RPS23, FABP4, CD14, MDH1, SEZ6L2, HSD3B7, RAC1, SCARB2, CTSL, CTSC, UBASH3B, TRIM25, MYL6, FERMT3, MTDH, NUPR1, PRDX3, ASRGL1, PSMB9, SURF4, JAML, HK3, EID1, SNX6, GLRX3, CORO1A, LRRC8A, ACTN1, BCL6, USP2, SPRY2, MX1, CSF1R, NAGK, PTPRE, BAX, ATP5F1A, IRAK1, OSBPL11, HMGA1, OTOA, CCR1, ABHD5, PLEKHO1, LGALS2, NRP1, SETD3, SLC37A2, LRP12, CD52, TUBB6, ITGA5, HLA-DMA, CCDC88A, PLD3, PDE4DIP, FKBP1A, AOAH, PPP1R14B, SH3BP2, CCND2, HSPA5, PNRC1, GNAI2, CSF3R, DUT, SRP14, CYB561A3, UQCR10, ITGAM, ARID5B, ACTB, NRIP1, COMMD6, RPL23A, LY6E, SDC2, ARHGDIA, LRPAP1, LAMP1, STAC3, FAM89B, CHD9, FABP5, APOE, CKLF, GNPDA1, STOM, MDM2, ANP32A, HSD17B4, NCF2, LIMA1, EIF4G2, CYP1B1, TOR3A, ACP5, ERP29, AKR1A1, ACOT13, CDC37, HIVEP3, CD53, EIF3J, HNRNPC, CLN8, DCSTAMP, PTGDS, RPS27A, RAB14, MYO1F, YWHAQ, EGR2, ANKH, CCND1, ITM2B, LY96, MYADM, HLA-DMB, PARP14, ZMIZ1, RPL15, FHOD1, CBLB, BTG1, CFDP1, MT1E, ACOT2, AHCYL1, ABL2, NDUFB9, SLC48A1, ASPHD1, DDX60L, PRKCB, ATP6V1G1, ST3GAL5, TMEM43, C6orf62, BEX3, PTMS, MT-ND6, ABCG1, SERF2, CTSS, ATP1A1, SRXN1, DECR1, TTC39B, LIMS1, KCNMA1, DDHD1, IL1RN, RAPH1, TPM3, STAT1, DHRS9, MT-CO1, BCAT1, N4BP2L2, TMEM205, DNPH1, MYL9, SLC29A3, COQ2, HERPUD1, TNFRSF12A, KLHL6, MT-CO2, RPS27L, HLA-A, SAMHD1, S100A9, SRGN, COXFA4, CLEC5A, RPL35A, PIM3, ZFYVE26, KCNN4, PCMTD1, TUBB, RAB32, PPT1, MGST1, NOP10, FGD4, LHFPL2, TAGLN2, TUBA1B, RPS6KA3, NAIP, CXCR4, NCLN, ACTG1, LST1, SH3BP5, CKAP4, SELENON, RPL37, CCL3, HMGN2, PLXNC1, CA2, PHPT1, HACD4, RPS19, MNDA, RNASE1, VWA5A, ATP5MC2, SLC43A3, TNS1, TMC6, PLEC, DOT1L, RPL18, HLA-F, DRAP1, LPL, LY86, NPL, MEGF9, GLIPR2, P4HB, S100A8, ATP6V1A, LTA4H, ITGB1BP1, C5AR1, CAT, PARP4, ERCC1, VASP, RPS2, MPC2, LILRB4, CYBB, MIDN, UGCG, HLA-DPB1, ANPEP, IVNS1ABP, NIBAN2, ECH1, H2AZ2, GSR, TM4SF19, ANXA5, CARD16, TCEAL4, ISCU, HMGB2, RAB11FIP1, PEBP1, CYB5A, TMEM138, LGALS3, CHURC1, ATP1B3, SAT1, MBP, ICAM1, NCK1, GCLC, PLA2G7, ANXA11, NDUFB6, GPNMB, MS4A6A, EFHD2, MAPK6, PTRHD1, LASP1, ACSL4, HCST, SQSTM1, NLN, ANXA1, LY75, TMBIM1, RARRES1, RPS3A, PTPRA, IDH1, GABARAP, ERO1A, CTSB, ANXA2, PER3, TPM4, EIF2S3, CD74, RNF213, ABHD2, AGTRAP, CUTA, HM13, CYP27A1, RNASE6, CD276, CAPG, DENND1B, EIF4EBP1, DRAM1, NPTN, KLF6, DMXL2, TRAPPC5, SPRED1, SEPHS2, LRRFIP1, BCL2A1, RPS6KA1, MXD4, IARS1, MAFF, VEGFB, ENG, GLIPR1, MFSD1, GPX4, SLC29A1, TENT5A, RPS27, RPL28, FPR3, LILRA2, NRIP3, TIMP1, CMTM6, MIF, TMSB4X, LAMTOR2, CD48, HIGD2A, LRP1, LAMTOR4, CALM1, MT2A, CREBRF, APOC2, FGR, ALDH1A1, ALCAM, ITPR2, COX4I1, JUNB, S100A10, FDX1, PGD, UPP1, NAA50, GOLGB1, ID2, SWAP70, HMGN3, SAMSN1, OPTN, DPEP2, MGAT4A, TLR4, FAM20C, COXFA4L3, SPOCD1, MAP2K3, RPL32, CMC2, EMP3, RPL13A, GLUL, MTPN, TMED5, KCNJ2, NAP1L1, NCOA4, ASAP1, TUBB4B, DLGAP4, TYMP, UBE2Z, RHOC, ADAM9, TNS3, SH3GLB1, CORO1B, RAP2B, FYB1, PRKCA, TALDO1, PTPN6, C1QA, DNAAF9, LSM6, PDCD4, ZFP36L2, LITAF, CSF1, KDELR2, GPR34, PLPP3, SYK, RGS10, AGPS, CCPG1, RPS28, ACAP2, ATP1B1, PARP1, MICAL1, AQP9, FCGR1A, HPS4, MYCBP2, CHST11, TRPV2, CD37, PSMA7, MR1, PAQR5, TIMM17A, SNX2, TDP2, GGA2, BOLA3, RPS15A, ADO, MYOF, TNFSF14, HINT1, ELOB, ATF3, RNF13, RPS14, EIF4E, C3, DEXI, FIS1, GIMAP4, SH3BGRL3, TRAPPC1, CD163, PHF3, GNPTAB, ADI1, SYNGR1, RPS16, MAP4K3, MYO1E, C1orf162, NOTCH2, CDA, ATP13A3, SH2B3, CYTH4, CLIC1, LYST, FLT1, SH3BGRL, NUS1, TBC1D2, CD9, LIPA, PDXK, METTL9, COL6A1, UBTD1, TNFRSF1B, WAS, EIF5A, PREX1, NCKAP1L, SRRM2, SLC7A11, GPC4, FLNA, RPS13, BZW1, CD59, METRNL, LYZ, DBI, SDF2L1, FEM1B, TMEM14C, SRSF7, RPL39, PTAFR, CMTM7, PLEK, IL6R, MITF, GPAT3, C19orf38, IFI30, PCBD1, SLFN5, EIF3F, PLAUR, DOK3, TK2, TRIM47, PLBD1, TNFRSF14, CRABP2, FRG1, RGCC, DYNLT1, GPX3, HLA-DRA, LAPTM5, DUSP6, CEBPB, APOC1, CALM2, PRDX1, RAPGEF1, OAZ2, MT1X, USP12, LCP1, ALOX5AP, SPHK1, AKR1C3, PEA15, ITGAX, RPS11, TTYH3, TBXAS1, ZNF706, DNAJA1, RPS9, RPL26, C1QC, RPL34, TGM2, BLVRB, P2RX7, BMP2K, ITPRIP, EMP1, HSPB1, CDS2, DST, PNP, HLA-DQB1, STMN1, JUND, LEPROT, HES2, BASP1, ATP6V1B2

Column: jitc-13-9-s010.xlsx-Sheet1-Table_S8_Differentially_expressed_marker_genes_in_control-enriched_non-eaters_versus_RT-_anti-CD47-enriched_non-eaters
Genes (337): HSPA8, FABP4, DAB2, CCND1, HSP90AB1, ZMAT3, PTPRE, IFI30, HLA-DPB1, CHI3L1, ATP6V0D1, TTC39B, ATP1B1, PTPN6, ID2, MT-ND1, C1QA, MT-CO1, GOLGB1, LPL, TAGLN2, CD53, TOP2B, HAVCR2, TRIM38, FBP1, SLC5A3, MT-CO2, MMP7, ERCC1, RAP2B, ARHGDIA, CPM, CCL22, MESD, MYL6, UPP1, TUBB6, SLC35E3, LRRFIP1, PRKAR1A, PGK1, P4HB, TUBA1B, MARCO, ATP6V0C, NDUFB6, CTSZ, FCER1G, FABP5, SMS, MYCBP2, MT-ND6, ACTB, PDXK, CD48, PIM3, EMP1, NUMB, CCT5, SPTAN1, PNISR, MT-CO3, MGLL, C1QB, METRNL, TIMP1, PDIA6, TPM4, RRM2B, MATK, CEBPA, TRPV2, HLA-DRB5, SLC11A1, PHLDA1, MAP4K4, TUBB, ACTA2, DMXL2, LGALS1, YPEL3, ATF3, ATP6V0D2, LGALS2, C5AR1, IL1RN, HSPA5, CTSD, PDE4DIP, MYADM, TIMP3, SPP1, TBC1D2B, LMNA, VSIG4, PGAM1, CCL3, PLA2G7, ENO1, GSTO1, CALM1, RPS27L, CD44, S100A4, TFRC, SH3BGRL, SH3GLB1, LGALS3, RSRP1, CD83, SLC28A3, CCPG1, ITGB1BP1, PNP, BLVRB, NAP1L1, LDHA, CHIT1, MT-ATP6, TNFSF14, CLEC12A, TM4SF19, CORO1A, KCNN4, TUBB4B, SLC43A3, CYSTM1, HPCAL1, FERMT3, JAML, TRAPPC2L, RNH1, TGFBI, CLU, ATP13A3, PTAFR, CA2, HLA-DRB1, MDM2, MMP9, MYO1F, BEX3, ACTG1, SERPINA1, ALCAM, JUNB, ATRX, RAB7B, TOMM40, EMILIN2, TMT1A, CPEB4, SPRED1, MYDGF, TYMP, CSF1, DUSP2, CFLAR, WDR1, RAN, METTL9, EGR2, FGR, IFNGR1, FTL, CHD2, TNS3, CDKN1A, MSR1, HLA-DPA1, JAKMIP2, MT-ND2, PEA15, CRABP2, CD36, MAP3K2, CD164, MGST3, RMDN3, TREM2, MT-ND5, HPGD, NCOA4, KLF6, UGCG, FPR3, FLT1, GPC4, CTSL, MACROH2A1, CCND2, YWHAQ, RAC2, HM13, HSP90AA1, LRRK2, NKTR, NBPF14, ISCU, APOC1, CSTB, TSC22D1, BAX, ATP6V1D, FCGR3A, NOTCH2, YIPF4, YWHAH, YWHAZ, UBASH3B, TDRD3, RASAL2, EMP3, SDF2L1, MIF, PLAUR, CSF3R, ATM, CD63, TXNIP, AIF1, FDX1, PPP1R14B, STIP1, PPARG, MIS18BP1, MT2A, ASAP1, MAPK13, PTGDS, SOD2, GTF3C6, CLEC7A, MT-ND4, ANXA11, MT-ND3, C3, IFI16, CAMK1, EVI2B, CALM3, GSN, EIF4A2, SQSTM1, MPC2, ZEB2, SLC1A4, LIMS1, CD163, ZNF706, FLNA, RHOC, DCSTAMP, ABCA1, RHOF, CD9, ELOC, GPAT3, TTYH3, GCHFR, CTSB, CD68, CAP1, MGST1, CYB561A3, SPOCD1, TUBA1C, SMAP2, NCEH1, CYCS, CREBRF, HNRNPC, CAPG, TPM3, S100A6, BCL2A1, OAZ1, ASPHD1, PNRC1, CFL1, RGCC, MFSD12, PSMA7, SCD, MAP2K3, CD74, N4BP2L2, ST6GALNAC4, MEGF9, NUPR1, NCAPH, S100A10, TGM2, APOE, LCP1, FAM20C, ROCK1, DDX17, ACAT2, PDCD4, LILRB4, C1QC, TUBB2A, SPHK1, CD276, NCLN, GAPDH, TCIRG1, HSD3B7, PFN1, TNFAIP2, EIF4A1, HLA-DQB1, PHF3, TUBA1A, IL1R1, VASP, TRIM22, CALR, ATP1A1, CYP1B1, MMP19, IGSF6, ZFP36L2, MANF, TSPAN33, ACTN1, TNFRSF12A, MYL12A, MYO1E, CLIC1, S100A9, PLEK, NABP1, FYB1, HLA-DRA

Column: jitc-13-9-s011.xlsx-Sheet1-Table_S9_Differentially_expressed_marker_genes_in_RT-enriched_non-eaters_versus_control-_and_anti-CD47-enriched_non-eaters
Genes (441): FH, PNRC1, ATP6V1D, FNIP2, DOK2, FKBP1A, HLA-DQB1, CD9, CCL22, USP2, EPB41L3, SIGLEC1, UCHL1, UBTD1, FPR3, C3AR1, FAIM2, BTG1, RAN, C2, GOLGA7B, HMOX1, MDM2, RAB7B, HPGD, NPL, RPL13, HMGA1, CEBPB, LSP1, C1QC, QKI, NUP214, EVL, IARS1, YWHAZ, EEF1D, GSTP1, ITGB1, ACAT2, CEBPD, SPHK1, FUCA1, PLEK, GSTO1, ZNF706, RAB32, HLA-DMA, VSIG4, NFKBIA, BZW1, CST3, SLAMF7, CCND1, MFSD1, PTPN6, TTC39B, ABL2, ASAP1, CREG1, PHLDA1, NIBAN2, SCD, MYO1E, NAGK, RAC2, ASPHD1, ATP6V1G1, WAS, UBE2J1, CHIT1, PTAFR, SLC1A4, LGALS3, AHCYL1, HSP90AB1, NDUFB6, SERTAD2, LPL, C1orf162, SLC15A3, SPTAN1, VNN2, LST1, SH3GLB1, KYNU, YWHAQ, HLA-DRB1, TRPV2, CPM, TKT, ATP6V0D2, PLAUR, FABP5, H2AZ2, EEF1A1, RPS27A, LAT, ITGB1BP1, CASP1, LCP1, SELENON, CLU, PTPRA, SSBP3, TXNIP, IL1RN, MGLL, CDKN1A, RPL36A, ERCC1, C1QB, VKORC1L1, HSPD1, CLEC7A, SLC38A2, DUSP2, ATP5F1B, TPT1, MRAS, SDC2, SQOR, CHST11, CTTN, HLA-DMB, CNIH4, MS4A6A, MX1, CD74, MREG, GCA, TNFSF13B, COX5B, ANXA6, ALDH1A1, ATP13A3, SERPINA1, LYZ, BLVRB, PRNP, RASAL2, TNFAIP2, TOMM40, TUBB4B, FBP1, PLIN2, RBM8A, RHOG, LTA4H, MTHFS, UGCG, HSD3B7, TDRD3, GRN, CTSC, KCNN4, RAP2B, RAC1, MPEG1, CD83, KIAA0930, TIGAR, ELOC, PRXL2A, AKIRIN2, CTSL, EPS8, CD37, APOC2, EGR2, RPS23, SPAG9, ID2, EIF4E, HLA-DPA1, CARD16, CD276, PLA2G7, C3, ADA2, SH3BP5, HNMT, C1QA, ATF3, MRTO4, ADAP2, SH3BGRL3, ATP1B1, GPAT2, RPL15, MAF, RGS10, MFSD12, HSPH1, MTPN, FAIM, SYNGR1, IFITM3, CSF1, HM13, ACADM, FLT1, SLC39A10, IFI30, CORO1A, RPL18A, TSPAN4, CALM3, MYL9, ST13, TOB1, DNASE2, NRIP3, RHOC, CIITA, DHRS9, MGAT4A, ANXA11, TYMP, BHLHE41, RPLP1, HMG20B, CYCS, ATP5MC3, NCEH1, HMGN2, ROCK1, UBASH3B, C5AR1, MMP19, ALDH2, IGF2R, CXXC5, STIP1, PIM3, SLA, MARCKS, PGAM1, CTSZ, NCAPH, TSC22D1, TNS3, MAFF, DOT1L, ZEB2, GNAI2, GPC4, ACTB, DLGAP4, CA2, CAT, AQP9, CCND2, BCL2A1, HSPA9, TFRC, ALCAM, CD163, PTPRE, GIMAP4, YWHAH, PPARG, TNFSF13, GCLC, NEK6, MPC2, FGR, MMP7, NRBP1, RHEB, NCS1, MMP9, SERPINB1, VDAC2, MESD, TTYH3, TMSB4X, ASRGL1, RAB5IF, NUPR1, CRABP2, RHOF, FERMT3, SAMSN1, FCGR3A, RPS6, HK3, GIMAP1, AIF1, HLA-DRA, GYPC, ADRA2B, CYBB, CPVL, IGFLR1, S100A8, RGCC, EMP1, MYADM, MS4A7, GPAT3, ITGA6, SPOCD1, CLEC5A, MYOF, NCLN, HLA-DPB1, LRRC8A, CTSD, ITGAX, SLCO2B1, GNPDA1, ITPR2, ITGA3, FLRT2, RASSF4, TLR4, SLC27A3, NPC2, CD14, S100A9, SNX10, RPL28, STMN1, TNFRSF1A, ADAMTSL4, NDUFB9, ATP1A1, BEX3, RPL23, TNFSF14, LACC1, HSPA1A, COX7B, WARS1, SAT1, NAIP, MATK, GLUL, GIMAP7, FTL, RNF19A, MGST1, FGFR1, SLC28A3, EIF4G2, LASP1, SCARB2, SLC49A3, MARCO, ACTN1, CHD9, ZFP36L1, GSN, SLC44A2, TGFBI, FCER1G, RPS6KA1, DNASE2B, NUMB, OTULINL, PHLDA3, EPSTI1, RPS12, CHI3L1, NABP1, ACSL4, CD4, LRRFIP1, HPCAL1, PTGDS, PDE3B, ITM2B, TNFSF12, TM4SF19, IFI16, RNASE6, FCGRT, RPS3, MNDA, BCAP31, MAFB, SLC20A1, HLA-DRB5, MXD4, GALNT12, SLC43A3, ATP6V1H, TGM2, TMEM91, DCSTAMP, RPL13A, MRC1, LIMS1, PARP14, FSCN1, RALA, PSAP, TNFRSF1B, EPB41L2, DOCK2, OSBPL8, LGMN, FGL2, ATP6V0B, BASP1, TCIRG1, JAML, PDLIM4, FOS, CYP51A1, IFNGR1, CFD, FCGR1A, SAMHD1, PPP1R14B, TUBA1A, UPP1, SNX2, EIF5, HSP90AA1, RPS3A, COXFA4L3, TNFRSF12A, MAP2K3, MEF2C, ST6GALNAC4, COL22A1, RPL27A, CCL3, SPP1, NR1H3, MAPK13, FDX1, FAM20C, TIMP3, PNP, MT2A, AP1S2, CD302, SPRY2

Column: jitc-13-9-s012.xlsx-Sheet1-Table_S10_Differentially_expressed_marker_genes_in_anti-CD47-enriched_non-eaters_versus_control-_and_RT-enriched_non-eaters
Genes (1340): TAGLN2, ZNF292, DUSP2, CHURC1, CIITA, NCKAP1L, TOP2B, GTF3C6, IARS1, EPHX1, UVRAG, DOCK4, ELOC, HBP1, IFITM3, LY86, CTTN, SNX2, KDM3A, FXR1, CLEC7A, GPX4, DAD1, ASRGL1, STX6, PSMD7, NCOA4, NRP1, MED28, INPP5D, PRKCB, ATP2B1, PTPRA, NR4A3, CD109, NRIP3, CD46, FBP1, RPLP2, ZYG11B, LDHB, ZBTB44, MAFF, TKT, ZFAND5, GALNT12, TNFSF12, ACOX2, PSEN2, MDM2, ACTN1, F3, ZMYM2, TNFSF13B, NSD3, MYO1F, SAMD9, ZBED3, TCEA1, PSAP, PIK3AP1, C3, FDX1, SLC28A3, LILRB2, SMAP2, KCNN4, RPS27L, EIF2AK2, FKBP1A, TLR8, TEX264, TBL1XR1, MXD4, HEXA, RASSF2, SNAP23, CALHM2, RPS4Y1, ATP6V1A, RACK1, RPLP1, C9orf72, PACSIN2, AIFM2, SP100, TSPAN17, SULT1A1, DBI, EPS8, PTPRE, FUCA1, LIMS1, PPP2R1A, LTA4H, RAP1GDS1, MAPK13, RGS18, S100A10, CD33, ABL2, TRIM38, IL6ST, CAMK1, PHLDA2, CD37, GAPDH, FCMR, TNFSF13, OAZ2, IDI1, ARPC2, DIXDC1, TCIRG1, CD163, LRRC59, SH3GLB1, TMT1A, RBPJ, RPS15A, CD48, RPL17, HSPA5, ITPR1, RGS19, PPARGC1B, CCNQ, AKR7A2, ADAR, GPSM3, GABARAP, RPS27, FCGR3A, TSC22D1, ENO1, CXCL16, MYL12B, STAC3, DTX4, FCGRT, PXK, ACSL4, VPS13C, TUBA1B, RPS10, CLMN, TOMM40, G6PD, KIF1B, ITSN1, CALR, CCNL1, ACAP2, ADI1, RPL18A, MGST1, DRAP1, KLF13, PYGL, SMPDL3A, TRPV2, VAMP8, SFT2D2, HPCAL1, TMEM43, SLFN11, TENT5A, LGALS9, H2AZ2, AMD1, CCNG1, CBLB, TPP1, MEGF9, RGS10, ACP2, LCP1, DHRS11, PFDN2, RGL1, TGFBI, SLC30A3, LILRB4, KMT2C, TIMM10, SLC15A3, SH2B3, PSMA7, ATP1A1, KLF6, ADAM17, RPS2, NCAPH, HSPH1, LSP1, YWHAQ, SLC11A1, NEDD9, GAL, SPATA13, RHOF, PRKAR1A, UPP1, TFRC, JUND, ATP6V1H, RPL38, SLC43A3, CEP350, CYCS, EIF5, HSPD1, BCAT1, CCND1, ATXN1, SNX29, MGST3, NFE2L2, H1-2, CLEC5A, ATP6V0B, TK2, CYBB, RGS20, TGM2, IL13RA1, RPS23, STK17B, ANKRD12, BHLHE41, CST3, EIF4A2, PSIP1, SRSF5, FMNL1, ATF3, MDFIC, HLA-DMB, S100A6, RPS25, FAAP20, ALDH2, VDAC1, NBPF19, WSB1, IGSF6, CPVL, NINJ1, SLC1A4, MT-ND3, SPINT1, HACD4, GNPTAB, AKIRIN2, PTPN6, LMO2, JAML, CARD19, COX20, S100A4, COL8A2, PGAM1, DAPK1, FOXO3, SCG5, ABCG2, RAB20, PAQR5, GLRX2, LGALS3, TUBB, SLC27A3, UBTD1, GNG5, PSMB6, PDIA4, ITPRIP, SPCS3, MRAS, RAB7B, MRPL12, GATAD1, HRAS, RPL39, APOC2, ARPIN, DDX60L, GLS, MFSD12, HPGD, FRG1, PHF21A, C3AR1, CAMK1D, HLA-DPA1, LAT2, GPNMB, RPL36A, MESD, MGLL, HLA-DRA, DRAM2, GLG1, CSF3R, ZMAT3, CD4, LCORL, SH3KBP1, HAVCR2, NDUFV2, TMEM38B, PLEKHO1, SPN, CD63, NUDT3, HNRNPC, CTSC, CASP4, HCK, DNTTIP1, SQOR, RHBDF2, RGCC, CMTM3, GIMAP2, KDM5A, NDUFB6, GPR65, LYSET, PRKCA, KCNMA1, SCPEP1, CREBRF, ATP5PF, CTSL, ACOT7, RPL12, ATM, GCHFR, SLC8A1, MANBA, CASP1, VASP, ITGA3, TWF2, ACSL1, HSD11B1, TPR, TMEM91, DUSP5, ANKHD1, PSTPIP1, HMGN2, CDC37, NUS1, H1-10, CALU, NPL, RPS21, VDAC2, SRM, USP2, RRP1, SERP1, CCL22, RPS24, TCF4, ATP5MC3, TOLLIP, CAT, KMT2A, PGP, TRPS1, ATP5F1B, ECHDC1, RPS29, ITGB5, SYNGR1, PI4K2A, MSR1, RPS5, SEPTIN7, HSPA8, CMTM6, MOSPD1, OTUD4, YPEL3, HSD3B7, LY96, STX4, HSP90AB1, SELENOF, DNAJC3, SOD2, FABP5, RHEB, IRF2, RPS6, TTYH3, SEC61B, FAM50A, DIAPH1, PCYT1A, LDHA, ATP5MK, C1QA, ACADM, ACTG1, NBPF14, MAPKAPK3, BTG1, GRK3, GFOD1, TUBA1A, STAT1, CHD9, CAMLG, ASPHD1, RASGEF1B, CYLD, CCPG1, ZNF217, RPS12, LASP1, SPNS1, GIMAP1, SERPINB1, NRIP1, MRPL21, RPL26, PDXK, IFNGR1, HLA-DRB5, ATP5MC2, TRIM56, THRA, UBE2D1, PHLDA1, SELPLG, ATP6AP1, EMP1, CEBPD, ZEB2, MREG, B2M, SLCO2B1, TMC6, CLIC1, RTN3, MARCO, ST6GALNAC4, IFI16, ARL5A, CORO1A, UBE2H, HIVEP3, BACC1, SMIM3, IDS, PRDX6, RAC1, CD164, LGMN, GOLGB1, EIF3J, RRBP1, ABHD17A, CHD2, RPL32, TRIM54, BMP2K, ARHGEF6, EVL, LAMTOR4, POP4, MIS18BP1, LBR, DSTN, SELENOH, ROCK1, VKORC1L1, ATF6B, EIF4B, SYF2, EIF4G1, ACTA2, TREM2, LAMTOR5, PIK3R1, MMP7, CTDSP2, SLC35B1, PSMB9, NAA50, TIMM8B, AGTRAP, ITGB1BP1, TUBB2A, MXI1, RPL37, RPL13, CDA, ADA2, ACO2, ITPR2, CCL3, IER5, KLHL24, SLC25A6, CFL1, CD302, RAP2B, ZFYVE16, VCP, SEC61G, MVD, LACC1, JMJD1C, MKNK1, TNFRSF12A, RAN, PCMT1, COPRS, ADGRE5, GSTP1, ATP13A3, LILRB3, TNFRSF14, ARID1A, GALE, GTF3A, TGFBR1, ALAS1, CAP1, BOD1L1, SNX10, RBMS1, MR1, COQ2, FPR3, SRGN, NECAP2, RPL37A, NDUFB2, LGALS1, ATP5F1D, KCNE3, MRTO4, FEM1B, KIAA0930, CLNS1A, SLC17A5, SLC49A3, FES, NBR1, ISCU, DSP, CCT5, RPS20, PABPC1, DOK2, NUMB, IRAK3, CPEB4, GASK1B, S100A8, CARD16, ARF1, RRM2B, ZFP36L2, COX7B, COX7A2, SESN1, EVI2B, SP3, AOAH, MDH1, APOL6, ARPC5L, CPNE8, SCARB2, RPL22, GALNT1, SSR3, NLN, CAMP, CXCR4, POLR3GL, UBXN1, METRNL, SPINT2, CSTB, DOCK2, GLB1, ATP6V1G1, ITGA6, DCAF13, TRAPPC2L, CYB561A3, FOXP1, IFI30, RPS13, KCTD9, CHST11, PTMS, NUB1, CREG1, P4HB, KCNK6, CFD, KDELR2, BZW1, RHOBTB2, ZDHHC7, ANXA2, MTHFD1, PHIP, SELENOS, PPP1CC, UCHL1, GM2A, ACTB, CDK14, SCD, MAF, CDK2AP2, SPOP, LDLRAP1, GPAT3, EIF4A1, RCSD1, ITGAX, VSIR, HSPA9, ZNF638, CHST15, RPS18, CSTA, CHST13, SLC7A8, DDX46, MYOF, ST13, VNN2, CTSS, IL10RA, NPC2, ANKRD28, TGFBR2, TNFSF14, MRPL15, TGFB1, HK3, HLA-DQB1, CYTH4, TIMM13, RNF19A, FGFR1, DOT1L, MTDH, TIGAR, SLC52A2, HP1BP3, PPP1R15A, COL22A1, MYCBP2, ACAT2, GPAT2, ARPC4, FCHO2, SWAP70, HNRNPDL, SLA, USP33, PNP, RPS4X, DESI1, BAX, TOB1, CYP51A1, ATP6V1D, FANCE, ZBED11, RPL18, SPSB1, ATP1B1, RNASE6, PDCD4, CREBL2, MAP2K3, OSTC, NCS1, NASP, FGD4, CAMSAP1, CXXC5, LPL, EID1, DPEP2, TNFRSF1B, NR1H3, RPL34, EIF4G2, BLTP1, AHR, CRABP2, CKLF, EFHD2, SEC11C, GCLC, FGL2, TNFRSF21, LONP1, SLC35E3, BBX, PPARD, TIPE2, RPS15, EEF1A1, SH3BGRL3, SLCO3A1, NOTCH2, IRF2BP2, NEK6, DOCK8, GPR155, RPS16, SLC1A5, MPC1, RSRP1, HMGCR, INSIG1, HMGN1, S100A16, MIDN, FAM20C, PIAS1, ATP5IF1, SETD2, ERCC1, RAB5IF, SLC3A2, SPHK1, FNIP2, PPM1G, COX5B, DUSP14, RPL23A, TNFRSF1A, NDUFS5, ABCD1, RPLP0, TACC1, SERTAD2, SLAMF7, CHCHD2, SRD5A3, TTC39B, RPL11, CD83, GSAP, FGR, MYL12A, KCTD12, MARCKS, ARL6IP5, MTHFS, RPS3A, HSD17B12, NUPR1, ETFB, NCLN, LMNA, AZI2, GIMAP4, RPL29, RPL28, EIF3F, NIPBL, PSMC3, BAZ2B, MAP3K1, TUBB6, STK4, SLC38A2, RPS14, TUBA1C, PAK1, CARD8, PDLIM4, CYSTM1, ZFP36L1, HCLS1, IL1RN, AFAP1L1, EIF2S1, MRC1, ANKRD44, RPS11, BID, FOS, ACO1, BRI3, NUDT1, CHI3L1, WDFY2, ZNF609, MGAT4A, NIN, CNIH4, ATP6V0D2, PTGER4, ATRX, SQLE, DYNLT2B, HNRNPA1, RHOU, PTAFR, NOP53, HLA-DMA, RERE, KCNAB2, RMDN3, MNDA, TIMM17A, NACA, APPL1, MT1E, CELF2, AP1S2, PSMD14, FAH, EIF4E, H1-3, HLA-E, CEBPB, LRRFIP1, PRNP, SAT1, RHOC, CLU, TFEC, MSC, C1QB, SELENOP, NIBAN2, GPC4, NCEH1, LRP1, C5AR1, ISOC2, LRRK2, XAF1, VAMP5, PGK1, SPRY2, PPARG, DOP1B, HOMER1, MPP1, HMG20B, UGCG, N4BP2L2, ATP6V1E1, YWHAZ, TBC1D2B, MYO1E, CLTC, TOR1AIP2, CLEC4A, SYK, ATP5MC1, EGR2, FAM13A, MX1, WAC, EVA1B, ECH1, SPON2, CD9, ODC1, YIPF4, HSP90B1, CTNNAL1, JAKMIP2, CLEC12A, CD44, RAB14, DNASE2B, MFSD1, GSTO1, MRPL54, ARGLU1, TNRC6B, CCT2, MRPL37, PNISR, FCGR2A, AQP9, DMXL2, MPG, S100A11, PAK2, SLC20A1, PKN2, RPS19, FOXN3, MT-CO1, DNAAF9, TMEM106A, RPL27A, GLIPR1, PSMC1, TCEAL9, GNB4, SLC49A4, FLT1, METTL1, S100A9, RBM8A, NFKBIA, KLHDC8B, DAPP1, DCP2, LAT, GSN, MYADM, P2RY13, MT-ND1, UTP6, RPL13A, ITGA5, ID2, EEF1E1, SEPTIN11, CACUL1, HSPE1, AKR1B1, DOCK11, AAK1, NDRG2, PSMD9, TMED5, DDB2, DYNLL1, KMT2E, EVI2A, SH3BP5, SLIRP, SPP1, CCT6A, DCSTAMP, OGFRL1, XPC, AP5B1, GPD1, ATP6V1F, LRCH1, MSMO1, HMGB1, RPL31, CDC50A, TLR4, LRRC8A, MICOS10, ACIN1, SPAG9, TMEM170B, SETX, NAGK, LYN, USP12, EIF3E, FAIM, GOLGA7B, HMOX1, RAB27A, CCRL2, GRN, HIGD2A, TNS3, CYRIB, TUG1, SAMHD1, DDX21, NFIC, SPRED1, FRMD4B, FLNA, CCND2, ASAP1, LRRC25, TBC1D5, DOCK10, TM4SF19, AHCYL1, ARHGAP18, PLTP, EEF1D, CTNS, PKM, HIGD1A, DRAM1, MAFB, CD276, NDUFAB1, PIM3, FSCN1, ZNF706, PLXNB2, SLC43A2, WAS, CEBPA, MRPL4, ARID4B, DDHD1, ADO, RPL10, SOAT1, CDC42SE1, IFNAR1, CD151, ACAA1, CCNI, KIF2A, PRKACB, ARHGDIA, ALDH1A1, GDE1, CFLAR, ATP6V0D1, CD36, CD55, BPTF, TMEM120B, SLC25A3, SPOCD1, RPL4, GLUL, PTPMT1, RAC2, LSM6, TECR, HAGH, CMTM7, TPI1, GCA, MTPN, HLA-F, NUP214, WARS1, RAB32, MATK, BCAP31, NES, PLIN2, ADAP2, FYB1, TPM4, NCF4, PHPT1, DUT, CALM3, ZNF430, PDE4DIP, CD59, MAP3K2, LRP12, GPATCH4, UCHL3, CHIT1, STAT3, CYP1B1, PREX1, APOBEC3C, C1QBP, JUNB, MCUR1, MS4A6A, GSPT1, KIF5B, LY75, IER5L, WDR1, TUBB3, MANF, ALCAM, TMX2, BST1, ITM2B, NME3, OCSTAMP, RAI14, MYL6, PLAUR, PRPF38B, OSBPL8, CD53, HELZ, LST1, IRF1, TMEM70, RPL6, STX2, RPS6KA1, THEMIS2, ACTR3, BOLA3, PTPRC, KLF9, GEM, SLC16A3, VMP1, NDUFB9, SMARCC2, VSIG4, TNFAIP2, RPL23, STIP1, PLEK, TIPE1, STMN1, PARP4, GLRX3, MS4A7, DNASE2, C1QC, RPL7, DNAJC1, PDIA6, PAPSS1, KNOP1, PTGDS, MAN1A1, TEX2, DLGAP4, NHLRC3, ZFHX3, SPG11, FAM89B, IGFLR1, SLC44A2, PPP1R14B, PEA15, SERPINA1, MPC2, RPL30, TMEM258, AKAP9, HIPK2, LPCAT2, TPM3, NTPCR, BTF3, TPT1, NAIP, DDX17, PNRC1, MAP4K4, CLN8, HLA-DPB1, RALA, ST3GAL5, HSP90AA1, PIK3IP1, PER3, HMGA1, OTULINL, RALB, UBE2M, RNF213, UBE2J1, EBP, SIGLEC1, CYBRD1, RER1, RESF1, EPB41L2, EIF3L, AP3D1, NDUFS8, DICER1, EIF6, SDF2L1, MMP19, GUK1, TMBIM1, FCGR1A, FNBP1, TOMM7, ATP6V0C, RPL21, GSTK1, RPS3, H3-3A, MACROH2A1, SAMSN1, DHRS9, ITGB1, SUMO2, SSBP3, HNRNPUL1, TMSB4X, SUCNR1, RPS27A, HILPDA, PCBP2, BLVRB, FERMT3, BCL2A1, RHOG, UBR5, RUNX1, ADRM1, PLA2G7, CLIC4, FABP3, PCMTD1, RPL35A, PBDC1, LGALS2, SDC2, HLA-DRB1, COX5A, TSPAN4, TBXAS1, CD14, PRXL2A, HMGN3, CUL2, GNAI2, MEF2C, STX7, RPL5, CNIH3, IL17RA, CD74, RPS8, PSMA5, CRTAP, FBXL5, ITPKB, FLI1, C1orf162, TIMP3, C1orf122, TRIM22, EPB41L1, PLSCR1, CR1, ARHGAP10, UBASH3B, ADRA2B, CSRP1, NRP2, ME1, MRPL41, WNK1, ARID1B, RAB1A, GGA2, WWTR1, NAP1L1, RASSF4, DNAJB11, FAM111A, PHLDA3, ANXA11, ZKSCAN1, TLK1, LYZ, IQGAP1, IGF2R, TUBB4B, GNPDA1, HMGB2, PHF3, CA2, MYDGF, FABP4, H2AZ1, TRIM44, CTSB, BACH1, BTF3L4, NRBP1, TMEM59, CSF1, TSPAN14, MT-ND5, HNMT, RAP1A, NKTR, MSANTD3, MMP9, ATP1B3, HM13, SLAMF8, MRPS25, S100A13, LIMK1, BNIP3L, SELENON, MYL9, HSPA1A, PARP14, SPARC, RPL15, WWP1, RNF149, CPM, GIMAP7, COXFA4L3, AIF1, PSMB5, MT2A, CHCHD10, QKI, HLA-A, PLEKHF1, SEPTIN10, POMP, GDI2, NME1, NDUFA6, EIF5A, TXNIP, PSMD8, ABCA1, PALM2AKAP2, SUN2, ANP32B, SLFN5, COX17, EPB41L3, SLC16A10, FH, PTEN, DENND1B, ITGAM
